Source: Rummagene, which extracts columns of genes from supplementary tables. Genes are given as human symbols even where the study used another organism, and not in the table's order.

Genes (129): PTGER4, ANKRD55, TYMP, SOCS1, PERP, STAT4, NPEPPS, TET2, SLAMF7, DDX6, STAT3, CYP24A1, MAF, DDAH1, HOXA1, ZFP36L1, BACH2, CBLB, SATB1, IKZF3, PFDN4, TNFAIP3, FNDC1, RGS1, EOMES, CD5, CXCR5, CARD11, CCDC88B, RGS21, KCNH8, THEMIS, PRM1, CD86, PLEKHG5, WWOX, LTBR, EXTL2, MMEL1, INAVA, IL7R, JAZF1, PLEK, CD69, MAPK1, ELMO1, CTSH, PTPRK, DAB2, CLEC16A, SPMIP7, CCR4, TRAF3, PXT1, ZBTB46, BCL10, MLANA, GRB7, CD58, PKIA, NDFIP1, TAGAP, PITPNM2, GLB1, TNFSF14, TNFRSF1A, CAPSL, SLC44A2, TM9SF2, MANBA, MORF4L1, EPS15L1, FOXP1, TYK2, PRDX5, AHI1, CMC1, SOX8, MERTK, IQGAP1, VCAM1, IL12A, GALC, IL20RA, OLIG3, IQCB1, AGBL2, IL2RA, SLC9A8, IFI30, MAPK3, IKZF1, SKAP2, ZFP36L2, CD6, CD83, CAMK2G, TSFM, CNRIP1, SDK1, MALT1, ZNF438, NFKB1, ZMIZ1, IRF8, EXOC6, HAAO, TREH, CDH3, JARID2, CENPO, FCRL1, DKKL1, BATF, VDAC1, IL22RA2, POU5F1B, TCF7, JDP2, EVI5, CD40, ILDR1, DYNLRB2, SLC2A4RG, HHEX, PHGDH, CORO1A, SP140, RGS14
Column: pone.0117403.s005.xlsx-Sup_Table3_CANDIDATE_GENES-Gene1
Caption: observed no significant differences between MS patients and controls following correction for multiple testing (**S3 Table**)  Per-gene analyses details.(XLSX)  Click here for additional data file

Paper: PMC4348521
